Paper: PMC4314082
Gene lists read by software from the paper's tables and supplementary files (Rummagene). Names were converted to human gene symbols, whatever the organism studied; row order is not kept.

Column: pone.0117445.s014.xlsx-MICA_Supplemental-Table-S5_Gene-Gene_Symbol
Caption: clustering yielded 11 gene clusters labeled A-K with the corresponding gene lists provided in **S5 Table**  Gene clusters from Fig. 1A.Gene symbols as of the date of analysis along with Affymetrix probe ids are provided. Clusters are identified by color (from the dendrogram) and letter (from labels) in reference to Fig. 1A of the main manuscript.(XLSX)  Click here for additional data file
Genes (620): ABHD3 ACSL1 ACTN1 ACTR2 ACTR3 ADAM8 ADAR ADD3 ADIPOR1 AHSP AIF1 ALOX5 ALOX5AP ANP32B ANXA1 ANXA2 AP1S2 APBB1IP APOBEC3A AQP9 ARF1 ARGLU1 ARHGAP9 ARHGEF18 ARL6IP5 ARPC2 ARPC5 ARRB2 ASAH1 ASCC2 ATG16L2 ATP5F1A ATP5F1C ATP5F1E ATP5MG ATP5PB ATP5PO ATP6V0B ATP6V0C ATP6V0D1 ATP6V0E1 ATP6V1B2 ATP6V1G1 BACH1 BAG1 BASP1 BCL2L1 BCL6 BCLAF1 BIRC2 BLVRB BNIP3L BTF3 BTG1 C12orf57 C5AR1 CALM1 CALM2 CAMKK2 CAP1 CAPN2 CAPNS1 CAPZA1 CAPZA2 CARD8 CASP1 CAT CBX3 CCL5 CCND3 CCNI CCR1 CCR7 CD14 CD164 CD2 CD247 CD300A CD3D CD46 CD47 CD48 CD52 CD53 CD8A CD8B CD93 CDC34 CDC42 CDC42SE2 CDIPT CEBPB CEBPD CELF2 CENPL CFLAR CFP CHCHD2 CHI3L1 CHST15 CHST6 CKAP2 CKLF CLC CLEC12A CLEC2B CLEC7A CLIC1 CMTM2 CMTM6 COMMD6 CORO1A COTL1 COX4I1 COX6A1 COX7C COXFA4 CREB5 CSF2RB CSF3R CST3 CST7 CSTA CTBP1 CTSH CTSS CX3CR1 CXCR2 CXCR4 CYBA CYBB CYP4F3 CYRIB DAZAP2 DCP2 DDX3X DEF8 DEFA1 DEK DENND5A DMTN DNAJA1 DPEP2 DUSP1 DUSP6 DYNLT1 EEF1A1 EEF1B2 EEF1D EEF1G EEF2 EFHD2 EIF1 EIF3E EIF3F EIF3H EIF3L EIF3M EIF4A1 EIF4A2 EIF4G2 EIF5A ELOVL5 ERGIC1 ETS1 EVI2A EVI2B FAM8A1 FBXL5 FBXO7 FCER1A FCER1G FCGR2A FCGR2C FCGR3B FCMR FCN1 FCRL3 FFAR2 FGD3 FGL2 FGR FKBP1A FKBP8 FLOT2 FPR1 FRAT1 FRAT2 FTH1 FXYD5 FYB1 GABARAP GABARAPL2 GCA GDI2 GIMAP5 GLIPR1 GLIPR2 GLRX GLRX5 GLS GLUL GMFG GMPR GNAQ GNAS GNG5 GPR183 GPSM3 GPX1 GSPT1 GTF3A GUK1 GYPC GZMA GZMB GZMK H2AC18 H2AC6 H2AZ1 H2BC12 H3-3A H3-3B H4C3 HAGH HBD HBM HBQ1 HCAR3 HCK HCLS1 HIF1A HIGD2A HINT1 HLA-DMB HLA-DQA1 HLA-DRA HLA-DRB5 HLA-E HLA-F HMGN2 HNRNPA1 HNRNPA3 HNRNPC HNRNPDL HNRNPH1 HNRNPK HSD17B11 HSP90AA1 HSP90B1 HSPA1A HSPA6 HSPA8 HUWE1 ICAM3 ID2 IDS IER2 IFI16 IFI30 IFIT2 IFIT3 IFITM1 IFITM2 IFITM3 IFNGR1 IFNGR2 IGF2R IGL IL18RAP IL23A IL32 IL7R IMPDH1 IQGAP1 IRF1 ITGAX ITGB1 ITGB2 ITM2A ITM2B JAK1 JAK3 JAML JCHAIN JUND KCNJ15 KCNJ2 KCTD12 KLF2 KLF6 KLRB1 LAPTM5 LASP1 LBR LCK LCP1 LDHB LEF1 LGALS1 LILRA2 LITAF LMTK1 LPAR2 LPAR6 LRCH4 LRP10 LRRFIP1 LRRK2 LSP1 LST1 LTA4H LTB LYL1 LYN LYST LYZ MAP2K3 MAP3K1 MATR3 MBNL1 MBOAT7 MBP MCL1 MDM4 MED25 MEGF9 METTL9 MIMS2 MKRN1 MMP25 MNDA MPEG1 MS4A1 MS4A6A MSL1 MSRB1 MT-CO1 MT-ND2 MXD1 MYADM MYD88 MYL4 MYL6 MYO1F N4BP2L2 NADK NAGK NAMPT NAP1L1 NCF1 NCF2 NCF4 NCOA4 NCOR2 NFE2 NIBAN1 NKG7 NKTR NOP10 NPC2 NPM1 NRGN NSA2 NTN3 NUDT4 ODC1 OGA OGFRL1 OGT OSBPL8 P2RY13 PABPC1 PABPC3 PAPOLA PCBP2 PCGF5 PDCD10 PDZK1IP1 PECAM1 PF4 PFDN5 PGD PGK1 PHC2 PI3 PICALM PIK3AP1 PIK3CD PILRA PLAC8 PLIN2 PLXNC1 PNRC2 POLR2L PPIA PPIB PPP1R12A PPP1R18 PPT1 PRDX6 PRELID1 PRICKLE4 PRKACB PRKAR1A PROK2 PRPF40A PRR13 PRR29 PSAP PSMA4 PSMA6 PSMB9 PSMF1 PTAFR PTEN PTGES3 PTMA PTP4A2 PTPN6 PTPRC PTPRCAP PTPRO R3HDM4 RAB11FIP1 RAB24 RAB31 RAB5IF RAC1 RAF1 RAP1A RASGRP1 RASSF2 RASSF5 RBL2 RBM39 RCAN3 RESF1 RFLNB RGS18 RGS19 RGS2 RHOA RHOG RICTOR RIPOR2 RNASE2 RNASET2 RNF10 RNF13 RNF130 RNF149 RNF24 ROCK1 RPL10A RPL11 RPL12 RPL13 RPL13A RPL14 RPL15 RPL17 RPL18 RPL22 RPL23 RPL24 RPL27A RPL29 RPL3 RPL30 RPL31 RPL34 RPL35 RPL35A RPL36 RPL36A RPL36AL RPL38 RPL4 RPL5 RPL6 RPL7 RPL7A RPL9 RPLP0 RPS10 RPS14 RPS15A RPS16 RPS17 RPS19 RPS24 RPS25 RPS27A RPS3 RPS3A RPS5 RPS6 RPS7 RPS8 RPS9 RPSA RSRP1 RTN3 S100A10 S100A11 S100A12 S100A6 S100A8 S100A9 S100P SAT1 SATB1 SDCBP SEC14L1 SELL SELPLG SERPINA1 SET SF3B1 SH3BGRL SH3BGRL3 SH3KBP1 SKP1 SLC11A1 SLC12A6 SLC25A37 SLC25A39 SLC25A6 SLC38A1 SLC38A2 SLC6A6 SMAP2 SMCHD1 SNCA SNRPD2 SNX3 SOD2 SON SORL1 SRGN SRP14 SRSF3 SSR1 SSR4 STAG2 STAT3 STAT6 STEAP4 STRADB STT3B STUB1 SUB1 SUMO2 TAGAP TAGLN2 TALDO1 TAPBP TARP TCF7 TCL1A TENT5C TESC TGFBR2 THEMIS2 TKT TLR2 TLR8 TMA7 TMBIM4 TMBIM6 TMC8 TMEM14C TMEM59 TMEM71 TMX1 TNFAIP2 TNFAIP8 TNFRSF10C TNFRSF1A TNFSF10 TNFSF13B TNPO1 TOMM7 TPT1 TRA TRA2B TRD TREM1 TRIM25 TRIM58 TSC22D3 TSPO TUBA1A TUBA1B TUBA1C TUBB1 TUG1 TXNIP TYROBP UBE2D3 UBXN6 UCP2 USP15 VASP VCAN VMP1 VNN2 VSIR WAS WDR45 WIPF1 XPO6 YBX1 YBX3 YPEL3 YWHAB ZC3H11A ZDHHC18 ZFP36L2
